Paper: PMC8546983 (part 1 of 4)
Gene lists read by software from the paper's tables and supplementary files (Rummagene). Names were converted to human gene symbols, whatever the organism studied; row order is not kept.

Column: msystems.00820-20-sd001.xls-CD4_CH-Genes
Genes (1818): AZIN1, IFIT5, CALCOCO2, CTR9, SERINC1, AFF4, WDR83, SH3BP5, DPY19L4, CORO1A, FKBP11, LTB, CREG1, EIF4A2, ZNF654, ZDHHC20, DDX6, SCAF4, DMAP1, AGPS, ARAP1, CSRNP1, PTH1R, TMEM268, TSPAN17, BPI, MCUR1, SUSD1, NCK2, AHNAK, DCAF11, H2AZ1, NR4A2, SNX25, MMS22L, UBXN11, IPO8, WARS1, MBD4, ITGA5, RABL6, ACTN1, TAP1, MTSS1, ANXA11, FAM13B, ITM2B, USPL1, USP22, ITSN2, CDC5L, PTBP1, LAP3, MEGF9, LCP2, SEC22A, ADCK5, RAI1, FLII, NDUFS7, RNPC3, TCTN1, MYH9, ZNF830, DAGLB, UBALD2, RALGPS2, PTK6, TNFRSF1A, ERCC8, TBXAS1, VIM, TMUB1, CALM2, DENND4C, CBX5, RCOR1, CENPC, GGT7, RUBCNL, TKT, PTGS2, IRF2BP1, HNRNPM, SLC12A6, ACAD9, MEF2C, BLNK, GTF2A1, MT-ND4, NBEAL2, ZNF628, RNASE4, RABEP1, PML, NCOA1, BCL7C, DEF6, NELFA, VSIR, SLC43A2, XPO6, EEF1D, TRIM5, PIN1, JAK2, GATAD2B, CHI3L1, MTOR, AP1G1, EIF3K, NAA15, ARSG, TRAF7, CHD9, ATM, BLK, HDAC7, TMOD3, OSBPL8, GRIK4, TMEM131, HCK, FYB1, USP24, STIM1, PRDX5, REXO1, PSME2, DUSP1, NDRG1, MTNR1B, SUPT5H, MSH6, NIN, FLNB, CNTRL, DPP7, MYO9B, TBX21, HM13, RPS27A, H2AZ2, BIRC3, CEP350, BTG2, VPS35, PROM1, ABCA6, RHOG, MT-ND6, NFKBIA, ARPC1B, FGFR2, PKN1, EMP3, IBTK, KMT5B, RIF1, SLC7A1, MPHOSPH8, ZNF598, C9orf72, COX6B1, PDS5B, C1QA, PIK3R5, SLC2A3, NCLN, CIAO3, SQSTM1, ZFP36L2, NDST1, PTAFR, ARHGAP24, UBR4, HLA-DOA, MS4A1, NFAM1, N4BP2, JCHAIN, ESCO1, RIPK1, STAT2, ARCN1, PCF11, INO80E, COX8A, RPL17-C18orf32, SLC4A8, CARD6, VWA5A, RMND5A, PABPC1, ACAA1, SGK1, GRN, ANKRD37, KBTBD8, CBL, PAK1, SF1, SFMBT2, SPAG7, SETBP1, INO80, LPCAT4, PLEKHM3, MAN2B1, DEAF1, DDX17, SF3B5, CSF1R, VPS51, TTLL4, RAB5B, LTF, SMAD3, TMC6, SATB1, CTSS, DCAF1, EIF3G, PCM1, IPO5, LGMN, APRT, PLBD2, WLS, FOXS1, ARID2, FUS, CTDP1, CCDC61, SLC38A1, IL1RN, MAN1C1, PLBD1, S100A13, ENSA, ZMAT3, NDUFA10, IPO7, PITPNM2, TFRC, VPS28, UBR1, TRAFD1, JDP2, SHFL, MAFB, CLK3, MT-CO3, ENDOV, POT1, BLTP1, TBC1D9, PPP1R12A, H2AJ, LUC7L3, DGKA, ENTPD4, TUBGCP5, BCL6, PACS1, VAMP5, RGL2, FUT8, LCK, EFR3A, PRP4K, RUBCN, PIGM, STT3A, MX2, FOSB, HLA-DRB3, MATK, RAB22A, NHLRC2, SLC4A11, NKTR, SEC23IP, METRNL, PFKFB3, NUGGC, ENPP2, EWSR1, WDFY3, RPS18, SSBP2, EPSTI1, OPA1, MXD1, ATP2B1, DCT, SLC37A3, KMT2C, PANX1, PHB2, HAUS2, UBE2L6, EEA1, AP2S1, PIM3, ARAP3, A4GALT, MTREX, ANXA6, TLR10, ANXA4, STX7, PSTPIP2, COPE, ZCCHC2, AFDN, DHX15, ABTB2, PSME1, CTBP1, IDH2, GOLGA4, UBR5, PSMC3, TET2, UBA52, NDUFV1, SPATA6, ITGB7, TMCC3, TNPO1, SLC46A3, PLB1, TG, DUSP2, ARHGEF2, KIAA0513, PNKP, LIPA, DDX5, SBNO2, EIF3I, ZEB2, DENND11, ACAP3, LIG4, AKT3, CHMP4C, ACADVL, AVL9, NUDCD3, PLAC8, LARP4, TET1, SAMD9, EPB41L2, HNRNPA2B1, ATP10D, CARD19, ARHGEF12, SELL, SYK, KLF2, RNF114, F13A1, ARRDC4, ATN1, EIF4A1, LGALS3BP, NUP210, MTPN, ZNF292, CDC37, NAV1, IFIT2, PARP1, KLHL17, PARG, ZNF608, XRCC1, SLC9A9, ROCK1, CNOT1, RPLP2, WASHC1, PNN, UCP2, CSTF1, IL12RB1, THAP9, MAZ, FNBP1, SOCS4, SH2B3, MED8, CPSF6, SENP5, HGS, DAPK1, DECR1, TRIP11, TNFRSF1B, TM6SF1, CPSF1, GATA3, ACTB, MYO1G, SRI, SIPA1L3, DENND5B, IRF3, SRGN, TAX1BP1, FOS, RNF181, AKT2, ENTPD8, SIRT7, ARFGAP1, MOV10L1, RNF6, PLCL2, R3HDM4, GABPA, SLC40A1, SPSB3, UGGT1, TESK1, NADSYN1, ATL3, DNM1L, ADAM8, MDN1, LRRC45, CUL9, RPS8, FCN1, STOM, LYST, S100A12, UBN2, S1PR4, MOV10, PSMB8, MAST3, RCL1, NUFIP2, CD1D, DHRS9, HCST, IL4R, GCC2, BAG6, ATG2A, AP2M1, ST6GALNAC2, ANKRD17, ZDHHC13, NOM1, TUBB2A, PTPRE, TIMP2, OSTF1, CELF1, SLC6A6, PRR5L, APC, MREG, JAK3, CDCA8, CYBA, PAFAH1B2, ETFB, TNKS2, DOK2, AHCYL1, MED13L, KDM6B, RPL8, DNPH1, RO60, LCLAT1, TTC9B, CIC, NFE2L1, MED13, SIGIRR, ACADS, UHMK1, BHLHE41, SLC26A2, WDR36, GALNT6, MEPCE, PNPLA2, EMP1, SLC30A1, MCM7, LIMD2, TTC39B, MYLIP, USP8, VPS18, MBNL1, KLHL12, WDR59, PHF1, BBS10, NOL9, CD3D, IL10RA, AFF3, ZFHX2, TMEM131L, PDLIM7, NCAPH2, TP53INP1, MVP, IRF2BP2, ZNF445, ID3, EIF4G2, LTN1, FOSL2, NUCB2, MSL1, FANCM, LIMD1, NCOA7, SP110, SF3B1, CARF, CCR4, KPNA4, HHEX, CXCL10, TPR, CD52, ZNFX1, CAPG, OTULIN, PAG1, WRAP73, ZNF106, AGRN, TNRC6C, NEB, EIF5, CLIP4, COLGALT1, TTLL9, PRR14, FTH1, PSMA3, RUNX3, SUGP2, TTC17, AXIN1, CD22, CXCR4, OAZ1, PBXIP1, PVRIG, RHOB, ASPSCR1, DNAH7, CRYBG1, MGA, USP47, IFI35, SYVN1, SNRPB, EXOC3, PSMC1, CCDC88A, S100A8, PEAK1, SPOCK2, ADGRE3, PARVG, NFE2, MBD5, ZNF518A, MVB12B, NEMP1, RECQL4, INPP5D, GSN, LRRN2, MT-ATP6, CA2, MT-ATP8, ECE1, C5AR2, LMO2, CD44, ZNF148, F2R, ITGB2, KLHL24, VSIG10, MROH1, DYSF, ACAP2, CPEB4, FAM193A, STIM2, HS3ST1, RSF1, NCAPH, STK17A, ISG20, HELZ, ABCA7, NPC2, AMBRA1, SRSF5, SNRK, NDC1, PARP10, VCL, PRKDC, NOXA1, ANKRD34A, ELK4, ITPR2, LATS1, ZBTB1, RGS13, NFATC3, BCL2, IKZF3, REC8, RC3H1, HERC1, ATR, MARF1, CSF3R, USP40, DUSP5, HK3, CEPT1, CSE1L, MMP25, ZAP70, CTSB, TMED8, ATP2A3, FNBP4, ALG12, CLDND1, VIRMA, YWHAG, PGAM1, ADORA2B, CWC15, MAP4K2, PARP9, CCDC88C, CC2D1B, RBM14, LAMB2, RIMOC1, ZNF207, IPO4, GALK1, RNF149, FLVCR1, PTP4A2, DPH7, ZFC3H1, CDKN1B, SLC12A9, RFC1, GTF3C4, HPSE, GPX1, CTSZ, CD9, DDX31, IFIH1, CD79A, CSDE1, CD69, CD47, ELMO1, STT3B, RPS19, TAOK1, GSDMD, TCN2, SLC43A3, FBXW11, TASOR2, NOTCH2, STAT1, EVL, RPL28, DEGS1, SERPINA1, TRANK1, PRPF40A, YTHDC2, NIBAN1, PHACTR1, CLEC3B, ZNF444, TRABD, TBC1D10A, ARHGEF11, MFSD12, RPL18, ITGAD, PRKACB, IKZF1, MCL1, RPS16, KMT2E, TUBA4A, XPO7, TCF25, CYTH1, PLSCR1, TAB1, CCP110, ATP11B, PLEKHA2, RABGAP1, ARHGAP17, SLC37A2, ECHDC1, LRRC18, FBXL6, AUP1, ZXDC, RRAS2, EZR, MT-ND1, ITGAM, LAG3, MOB2, LRRC8A, ZFR, SAMSN1, RNF144A, SERPINE2, CEBPB, CXXC5, RGS18, VPS13D, PHC3, SKAP2, MARCKS, PRKAR1A, SLC45A4, ALOX15, ICAM3, RPS6KL1, XRN2, NRBP1, PCBP1, JADE1, TAF4, PNPT1, FAR1, C5AR1, PKIA, MDH2, SLF2, ST6GALNAC4, UVRAG, LGALS1, CD3G, DDIT4, C5orf22, FLOT2, SPRYD7, GMFG, ADAM10, PLSCR3, SNRPA1, NDUFB9, PPM1B, RGS14, NISCH, PTK2B, TLE5, REX1BD, TPM2, GPR18, NDUFB7, TCF20, KIDINS220, SOX5, SLC71A2, NUMA1, PLD3, JAML, HNRNPA0, TNIP1, GBP5, SMCHD1, NUDT9, DAPP1, PLCB2, NAB1, CD14, TSR1, RASAL2, REV3L, CDV3, AP5M1, MCUB, AKNA, IFI44L, NUP205, FBXL3, CTLA4, SKIC3, DUSP6, RAB37, SSH1, SPG7, ARL5C, CARD9, JADE2, ZNF451, ZC3H13, NIPBL, SLC35E3, PRRC2C, ZMYM4, FGL2, LTBR, ATG4B, SURF1, EXOSC7, NCOA3, NCKAP1L, JAKMIP1, SPDEF, FLT3LG, TPD52, HYI, SGSM3, CDKN2AIP, NUDT15, PUS1, NDUFS2, LZTS2, CEP162, CTSF, BPTF, RGS1, GPR152, RECQL, TGFBI, CRISPLD2, SMG1, FKBP8, HLA-DRA, EIF1, EIF2S1, EVI2B, PTBP3, HPCAL1, CLCN7, VCAN, DDX39A, MAPDA, RUVBL1, CDC27, GNE, SLC23A2, INPPL1, HSPA9, F5, ZNRF3, GNPTG, IQSEC1, FGD3, TMEM168, MOB1A, SP3, RPL22, GPANK1, PSMB1, XPO1, SHKBP1, KCNH2, CDH23, DCBLD2, PRKD3, FGR, SLC7A5, FAM168B, TAF6L, LY6E, SRPK1, KLHL3, SH3BGRL3, C3, PIK3R1, SKIC2, SVIL, DIP2B, PSME4, TARS1, SBNO1, FBXO4, NUP153, THAP2, HECTD1, CYB561A3, TNIK, TGFBR2, ITM2C, DGKZ, IFIT3, SGTA, KIF7, PSMB4, TMEM147, GPR171, RGS10, SMG7, MRTFA, USF3, ELMO2, KDM3B, SNX13, KCNT1, RSRC2, RAB7A, RBCK1, MED25, RHBDF2, CHPF2, RASSF4, ACOT7, SRM, IFIT1, ARRDC1, TCF7, TCP11L2, KPNB1, SLC35A5, CLK1, NUP214, SPTBN1, KIF13A, CAMK1D, AP5Z1, CDK12, PPP6R1, C2CD5, TIAL1, MACROH2A1, TOPORS, PGS1, RPS15A, TLR4, DHRS3, PPCS, SLC1A4, MIF, PDK1, BPNT2, DENND5A, MLEC, RNPEP, SMAD7, TRAPPC4, MACF1, PROX1, HES4, PLD4, PALM, RPL10A, VNN2, NNT, NDUFA6, SWAP70, ETNK1, NIPSNAP1, GPR35, SBK1, SORL1, MRC1, HIVEP2, RPL37, ATXN2L, PSEN1, PLK3, MEGF8, ZNF653, SHPRH, MTR, SSBP4, BRAF, USH1C, CD180, DST, CD163, SYNCRIP, RNF19B, ARHGDIA, ALG2, CSF2RB, QSER1, RAB20, LCP1, FYN, CTNNB1, ADAM15, THAP4, PHTF1, TLR6, RPSA, RPS6KB2, DDX39B, PRR5, PIK3CA, CD37, PARP12, RBM12, TENT4B, USP34, BRIP1, HMGCR, ARRB1, SSBP3, PKM, ABCA1, PTGER4, RNF214, CPT1A, EIF2AK4, ZC3H12D, SMARCA4, HSPB8, ALPK2, TNKS, TRIM21, COA1, HAGHL, FHIP1B, AP2A2, NEBL, HERC6, RRN3, UBTF, SYNE2, REL, EXOC5, PARP14, CPNE3, EHMT2, HERC5, CAPN10, PDE8A, TMEM70, TSC2, NAXD, RIGI, NSMCE1, UNC13D, CHML, HIPK1, MAN1A1, FEM1B, TMPRSS2, EIF3A, IL21R, AXIN2, NCOA6, IFI6, DDHD2, RBM12B, BIRC6, ULK3, BUD23, HBEGF, CNOT6L, CNP, ADAR, CISH, IRF5, VPS50, BLTP3B, HSF1, TAF6, ERAP2, BTN2A2, TRNT1, SLC38A2, DYNLRB1, FLOT1, TAF10, TRIM9, PSMB10, MYO9A, SERINC5, PNPLA7, KLHL21, ZC3HAV1, PTPN4, LUC7L, EPG5, PPM1J, ATF7IP, BRD9, LAPTM5, RABGAP1L, SEL1L, TAGAP, ZNF318, DYRK2, ZDHHC18, PLCG2, TDRD7, KIFC1, FCRLA, ACD, INO80D, ERBIN, THEMIS2, PPP6C, AREL1, LRCH4, RRP8, FMNL1, ATG16L2, KMT2D, TARDBP, UTP20, ASH1L, SERINC3, SLC26A6, RGS19, HIVEP3, NOP53, PAIP2, NT5C3A, C1QC, BICRA, VPS13A, GET4, TIA1, DUS1L, RIPOR2, VCPIP1, RAP1GDS1, LAT, MAP3K7, RPL32, GFUS, PDCD5, HDAC5, TRIM28, TMEM245, MYO7A, AP4S1, MRPL41, ADA, ARHGAP45, ASRGL1, CIITA, TCF4, CLCN3, RANBP2, CCL5, EFCAB6, API5, STEAP4, CDKN2D, PGM2L1, SCN8A, KLF4, TUT4, KDM5A, MAP1LC3A, MIB1, DMXL1, CHD7, SPTLC1, CCNL1, KLF13, COMMD9, IKBKB, SUN2, KIAA0040, SUSD3, CMTR2, OGFR, CMTM3, MT-CO1, ZBED6, ACVRL1, KLF6, ZNF24, INPP5F, RAB1A, RPL21, PIKFYVE, MS4A8, ZNF227, HIPK3, CCNE1, MYBPC2, DOCK9, KLHL36, XPC, AMPD3, NUP98, CCR7, INHBB, ENG, FRYL, SPTLC2, EHBP1L1, IGFALS, KPNA1, TPRG1L, CCDC18, AP3B1, METTL22, ETS2, CSGALNACT2, KLHL11, AQR, DUSP4, CLEC4A, ARID5B, DBP, DTX3, CCND3, PLCG1, AGPAT2, LRP1, CYBC1, HFE, NPRL3, ARHGAP1, STAT5A, XPO5, THADA, DHX36, RSAD2, ITGA6, GLUL, FAM131B, PIK3CD, NADK, TXN, DPYSL2, VPS13C, IFI44, GFPT1, NPEPPS, LRRK1, OTUD1, SLU7, FAM193B, RESF1, MX1, SLC7A6, MYL12A, SEC14L5, GSTZ1, ORC4, NELFE, SIPA1, RING1, ATP8A1, NIBAN3, WASHC4, PPP4R3B, JMJD1C, SLC3A2, ATP5F1C, SC5D, BCL9L, TUBB4B, ACTR2, NR4A3, RPL34, SLC38A9, CSNK1G2, EPB41L1, MED1, CLIP2, ADAMTS10, NUPR1, TOGARAM1, COBLL1, TBCC, SHARPIN, SEC61G, DAG1, FCHSD2, TUBGCP2, SMAD5, ABCC3, SLC1A5, NCF1, SRSF2, HERC4, SNRNP200, DLG1, CRBN, LDHA, STAG1, MIB2, LRP10, TTC3, SLC20A1, ITPRIP, SPTAN1, INSYN2B, TPCN1, MT-ND2, NUP50, LEMD3, TIPARP, RFNG, RNPEPL1, SLC30A5, ZDHHC14, FBXO21, NR4A1, EGR1, PLVAP, EMILIN2, PSMB9, S100A11, RPS3, SELENOF, VASP, PRPF8, TXK, LY86, PIK3CB, OAS1, PCGF5, TNRC18, FST, RPL26, LDLRAD4, SSRP1, DENND6B, ZBTB20, ITPR3, RNF2, E2F2, TTC7A, ORAI2, PRKCB, RPL11, TRIB1, ZFYVE26, BANK1, PIK3AP1, TBL1XR1, LENG8, NFIL3, RACK1, UBE3C, BNIP2, MYO1C, CXXC1, CD79B, LEF1, ACAP1, CD3E, NLRP1, MYL6B, SEMA4D, CCDC50, CD81, SMC6, MGAT4A, ACSF2, SLC52A1, EML3, ADGRE5, PPP3CA, RAB39A, TUBA1A, WDR90, NUAK2, ZKSCAN1, EVI5, WDR6, U2SURP, KATNB1, DHX58, TRIO, CNOT6, CAPRIN1, ARHGDIB, SP1, LRG1, SNAPC4, APPBP2, RB1, NDUFB6, CCNH, MAP1S, SLC15A4, IFNAR1, ATP6V1A, CMTR1, FGD2, PFKFB4, CST3, C12orf57, CELF2, SLC4A7, XRN1, CLTC, PDCD4, CAPN1, CD82, TIGD2, DENND4A, SPEG, RDX, IRAG2, DDI2, UPF2, CNBP, DENND1C, ITPKB, IL2RB, ZNF76, ATP10A, JUNB, CUBN, CSK, PCBP2, RPLP0, LMNA, BCL11A, ZBTB11, NCF2, KDM1B, ARHGAP9, EHD3, EEF1B2, AEBP2, MAP7D1, UQCRC1, HEBP1, WRN, TRIP12, DCAF15, NCR3, MAP3K5, TSPO, FAM43A, DOK1, SDS, EPN1, ATOSA, MICAL1, RPS20, NDOR1, CHD3, DOP1B, THBS1, LMF2, SLC38A10, LYN, MTA1, MARK4, KCNMB3, RPL27, PHIP, ATF4, E4F1, IL27RA, DIAPH1, BIN1, NLRC5, DHX30, EPS15, SLC25A29, FIBP, BHLHE40, INPP4A, LRCH3, POU2AF1, APAF1, CEP70, RAMP2, GEMIN5, HSPA8, SHISA2, INTS7, PSTPIP1, CD74, PTPN7, SH2D3C, AHCTF1, IL1B, EXOC8, PDAP1, FBH1, COG5, FBXO11, DNASE2, ZNF652, SUPT16H, JUN, IRF7, PHF13, IRF1, UBXN1, SGF29, FCER1G, LRPAP1, RASA1, LGALS3, TRIB2, GPAT4, SERF2, ZNF644, PDE4B, PSMA6, ATAD2B, PDCD7, HLTF, NEK1, MFAP1, PTPRJ, EIF3H, ASCC2, MYBPH, ARNT, LNPEP, B3GNT3, SLC11A1, BAZ1A, BTLA, TYROBP, ATP5IF1, CLNS1A, YIPF1, TMSB4X, RABAC1, ACOD1, S100A10, CD84, MPZL1, CD247, UBR2, RBM15, KAT7, CERS4, CTSK, RNF122, RPS5, ATAD2, DAZAP1, TLN1, SYNE1, SLC16A6, EFR3B, ACACA, SF3B2, EP300, EDC3, PTPN6, C17orf75, ELL2, IL17RA, SLC12A7, NFE2L3, SPIDR, NAPRT, NME4, IDO1, TRAPPC11, RAC2, ADA2, ARID4A, BASP1, PUM2, USP48, MAT2A, BAG2, PGLYRP1, ITPR1, OSER1, SELENOO, MSMO1, NT5E, EPM2AIP1, BRWD1, HPS5, IGSF8, ZNF592, LRIF1, DOCK8, CPNE8, PBRM1, SEH1L, ERO1B, FKBP15, ABCA5, RPS11, ARHGEF1, WWP1, HEATR5B, LPCAT1, MTCL1, ABCA2, LSM11, QNG1, PDXK, PLAUR, KLHDC4, MYCBP2, TMEM101, FIS1, KIF1C, STUB1, PCNX1, PSAP, CD19, RASAL3, GRK2, CALR, TEX264, GNB2, PREX1, ATP2C1, PCSK7, U2AF2, KIAA1671, IQGAP1, ANAPC2, VAV2, SEC24D, PRAG1, TREML2, TUBA1B, UBE3A, GMIP, TOB2, CD5, LDLRAP1, NEK7, PAX5, COTL1, CYB5R1, CD4, SESN3, TMBIM6, ANXA5, SH3RF2, PTTG1IP, CRYBB1, SLC36A4, PRF1, ATP6V0A2, MAN2A1, UBXN7, BBX, SETX, PIP5K1B, SPOP, PCIF1, SH3RF1, UBE2I, STAT4, CD83, CROCC, CMPK2, RPS9, ATP6V0C, CYRIA, HSPA5, PHTF2, TUT7, ADAMTS2, DICER1, RANBP6, ZNF296, PACSIN1, HDAC9, CD6, ARHGAP30, PJA2, CLASRP, NAIP, ALDH4A1, VASN, AKT1, INTS4, UBXN6, FBXO42, CAMTA2, ZBTB7A, SCAF11, NOTCH1, UTRN, ADD3, HERC2, HVCN1, KIF5B, EEF1A1, MAT2B, RNF19A, STAT5B, BCL2L15, LRBA, AKAP9, AIF1, OSM, PPL, CHD4, THAP5, ARRB2, NFAT5, LRCH1, CBLB, MGAT4B, DYNC2H1, ATP6V1G1, LRRK2, CYC1, CEBPD, TM9SF3, CHD2, GBP2, AFAP1L1, RPS10, SETD1A, UBA7, DPP8, SIRT2, TXNIP, SREBF2, RELA, YWHAZ, HMOX1, TNRC6B, FZD5, PSMF1, TNFAIP3, LRRC8D, PDE7A, CEP170, COPB1, RSRP1, GYPC, PIGW, RCSD1, ANXA1, SPPL2A, TK2, RASGRP3, CIB1, CUL3, CRTC2, CSAD, COPG1, ARL4C, SHANK3, WAC, RASGRP2, PPIB, ZNF655, CALM3, HLA-DOB, PDIA3, CNPPD1, DNAJC13, GALNT1, MT-ND4L, MBD2, ABTB1, PELP1, KLF5, EIF4G3, FTSJ3, RC3H2, ANKRD44, SECISBP2L, NFKB1, IFITM3, YWHAB, S100A4, AGO4, SNX29, NEK9, PDP2, IRF9, CCHCR1, MICALL1, SMARCC1, RICTOR, IPCEF1, ANO9, ARHGAP31, NOC3L, ZYX, NTHL1, PIK3C2B, BCL11B, XAF1, BDP1, BTAF1, C1QB, RALGAPA1, VKORC1L1

Column: msystems.00820-20-sd001.xls-CD8_CH-Genes
Genes (1630): SIPA1L3, PKN1, MT-ND3, EML4, IFI35, NCOA6, TBC1D8, NACC2, PDXK, IL4R, TMEM184B, NCF2, ENTPD4, FBXW11, BCL2L11, DHX57, TCF3, TCF7, SNX10, TSPAN14, CALCOCO2, DICER1, THAP5, SLC1A5, ARHGAP21, DIDO1, LAP3, XPO5, PARVG, POU2AF1, DBNL, TNFRSF1A, IFIT5, RAC2, RELT, GNS, CBFA2T3, COPE, SESN3, KIAA2013, SLC6A6, RING1, ZC3HAV1, USH1C, NOP53, TTC3, CHI3L1, ZNF236, MAD2L2, TNRC6C, PPP1R9B, DCT, UBE3A, DPP8, PSME1, APBB1IP, CD3G, HYPK, GPBAR1, CDKN1B, EMP1, RSRP1, BTBD8, COPA, ZYX, RBSN, PRKDC, OSER1, RBM14, CTSA, STK40, ZMAT3, RAB31, HDAC9, CCNT2, NLRC4, LRP10, PPP4R3B, TASOR2, RCC2, C2CD3, TMOD4, PPP4C, OGFR, PSMA5, DBI, SEC61G, ETFB, ERP44, RHBDF2, LDLR, CLK1, FLOT1, PLD3, SFPQ, LAMB2, GUK1, HERC5, RALGAPA1, HLA-DMA, BMS1, EIF4EBP1, CD6, PLSCR3, PIK3CD, BAHCC1, CD4, PRKAR1A, AHCTF1, ATP6V1G1, CERS4, SF3B6, CEP350, QSER1, INHBB, RELCH, LRBA, DDX24, AGRN, UBL3, IFIT2, EIF3D, CD68, S1PR4, PRKACB, CYTIP, KLHL2, NR1H3, SERPINE1, ANXA4, FTH1, CD2BP2, PITPNM2, C1QA, CMIP, RPL10A, HEATR1, BPI, C1QTNF6, SDHD, MYL12A, CYRIA, REL, GLCCI1, RALGPS2, NEDD9, MAD1L1, UBXN1, COX8A, CCND3, PTBP1, MERTK, AKAP5, SLC25A25, TRIP12, PIAS1, APPL2, KRI1, DCUN1D4, RPSA, USP34, ZNF358, LY6E, SERPINB1, MAP7D1, CHD9, CSRP1, HCK, INPP4A, SLC12A6, DENND2D, PSMB4, SENP5, PIK3CA, LAMTOR1, TLR10, ITPR2, DRAP1, COX5B, S100A8, IRF9, SCN8A, ATP6V0B, MGST3, KYNU, PSMB3, EPG5, ATP6V1B2, MKNK1, FAR1, CD79A, SAMD9, OTUD4, CD163, MT-ND4L, HECTD1, PLK3, ATP10A, C3, ZFP36L2, ZNF507, SYNGR2, HNMT, PHB2, MT-ND1, SH3RF2, DDX52, TNPO1, VSIG10, SLC15A3, CENPC, GRK2, RASAL2, POLQ, MITF, EMP3, HIPK1, ACVRL1, SKIC3, ZNF470, ZNF830, PSTPIP1, PCBP2, UBE2S, SAFB2, NFAM1, RECQL, JCHAIN, GPCPD1, CTSH, PYGL, CNR2, GSDMD, USP24, SF3B1, NKG7, FADS1, ANXA11, BANK1, EPS15L1, TP53INP1, RBM39, TNIP1, ASXL2, ADGRL1, LTF, ADGRG5, ABHD3, SNRNP48, COPB1, NEB, APLF, WASHC4, PGGHG, ABHD17A, TNKS, LTBR, NCK1, BLTP1, PIM3, UBR5, SETX, RPL34, PECAM1, NCSTN, CYC1, STAT2, PACSIN1, WAC, ZFHX2, DYNC1I2, MICAL2, STX11, MDH2, MLLT10, CRYBB1, LY96, HLA-DOA, SCAF4, TMSB4X, ARPC4, TUT4, ADORA2B, GABARAP, MTAP, NUFIP2, GPX1, SLC11A1, ZMYM4, ENG, RGS1, AAMP, CYBA, ESYT1, PLCB2, RPS8, PLEKHB2, PCNX1, RPS9, GAS2L1, DDI2, CLIP4, POU2F1, TIA1, ANKRD17, MTBP, MCM4, DUSP1, PDE4B, WRN, CRYL1, STXBP5, MYO1F, SSR3, HDAC5, TYROBP, YWHAB, PSMF1, GTF3C3, AMOTL1, ECHDC1, NCF1, GCC2, LRRC25, ADAMTS2, HVCN1, ITGAM, ATP5PB, CTSZ, TIMP2, MBOAT7, MPHOSPH9, LEF1, CARMIL2, PTGS2, GPR171, CD22, C5AR2, ELF2, AP2S1, BRD2, APRT, RC3H2, APLP2, ANXA3, RPS6KB2, ITGAD, NOL9, FCHO1, GTPBP1, ATP13A3, BCL3, AKAP11, MLH3, CTSW, TOGARAM1, DUSP5, ITGB5, CSF1, ZCWPW1, ARRDC1, BLK, NTN3, RPS19, IRF2, DUSP2, ARF1, RAB10, RPS18, EFHD2, PLTP, EIF3I, MARF1, MAT2B, LUC7L, RNF19B, MBD4, SRSF11, NDUFS2, DDX6, RNF144A, SHISA2, VSIR, TCF4, GTF2A1, TRIM56, KLF2, ZMYM6, PDIA6, ATF4, HERC1, KAT7, ACOD1, SOD1, RPS15A, RASGEF1B, NFAT5, SHFL, HCST, HK3, LAMTOR2, ABCC10, DNHD1, NME2, SPI1, CD1E, KLHL9, DDOST, RIF1, STAT1, FNBP4, UTP20, DNAH7, ITGB7, EPAS1, GNAI2, KIAA0930, PTPN13, IL1B, CXCR6, IRF7, SC5D, CD180, SLC7A5, AKAP9, RSRC2, FAM111B, AP1S1, BCL11A, TUBB, SEMA4D, KIF1C, ELMO2, HERC2, CLEC12A, TAMALIN, CD164, SLC7A1, PRKD3, IFI6, POLR2E, WDR1, VAMP8, RASA1, UQCRFS1, RCOR3, SAMHD1, SNRPB, NCLN, CORO1B, GLUL, AKNA, SARAF, FRMD4A, DOCK8, RRP8, EDRF1, KHDC4, MAN1A1, CCNL2, ADAMTSL4, VDAC2, ICAM1, S100A4, ALMS1, RNF181, NMI, ZBTB26, CPT1A, GTF3C4, GIGYF2, FIBP, PARP4, ELFN2, NDRG2, FOXN3, HNRNPK, ATP2B1, SNRPA1, KLF13, SFMBT2, WARS1, ACO2, IRF2BP2, SLC46A2, CALR, PRRC2B, ZFC3H1, CAPG, DHRS9, NELFE, SF3B3, CEP290, NFIL3, CLEC4A, SLTM, NUGGC, UBE2L6, MSR1, FLOT2, KIAA0040, DHX58, SND1, FCHSD2, TLR6, MPZL1, NPEPL1, RPLP0, DHRS3, CEBPZ, PKD1, WDCP, BATF2, ADAM15, LMNA, ATG2B, TPD52, PSMG4, TRABD2B, TXN, PRMT9, RPL18, SLC7A7, NAIP, ATF3, APH1A, LAPTM4A, KCMF1, ITPR3, SEC23IP, PRAG1, ATP5F1B, CSF2RB, SLC44A2, SERPINE2, KMT2E, CTNNBL1, SLC25A4, HEBP1, DAGLB, RNF114, NCF4, COXFA4L3, ITPKB, CSF1R, CHMP4B, CARD9, SMG7, SMAD3, EIF4A2, KMT2B, SERPINA1, CD79B, FMNL1, ESCO1, BDP1, PSMC3, UPF2, LAPTM5, GSN, ZDHHC14, ERGIC3, TIMM17A, RPL32, TUBGCP5, AKR1A1, AGO4, SGK1, TRIM5, VCL, GAREM2, ITM2C, KDM5A, MYLIP, ANXA6, FBXO33, PRMT1, RHOA, DENND5B, UBA52, GNG2, GBP5, LIMD1, ETS1, FOXS1, SLC38A2, GABARAPL2, CCDC50, RNASE4, BBS10, CCDC30, IL2RB, PLAUR, UBALD2, SBK1, VAV2, DNPEP, TAGAP, PFKFB3, VPS50, NDST1, CIT, ARAP1, TSC1, RPL11, FASLG, MYBPC2, SKAP2, KBTBD7, IDO1, F5, ARHGAP30, ATP5MC3, GAB2, MYO1C, GRAMD1A, ATF7IP, RBM42, CNBP, BIRC6, MYOF, PRDM1, CEP162, NR4A1, TARDBP, ADNP, SLC30A5, RNF13, CD83, RPS10, SAP18, PALM, THAP2, ADAR, MKLN1, PSMB8, RBM12, BLVRB, RNPC3, TMEM160, TBC1D10B, ZNF831, CD19, PIM1, SMARCA4, C1QC, OGA, KPNB1, SUMO2, SPTBN1, SPEN, NAMPT, STX2, DHX15, RUNX3, CDH23, GPR183, PLEC, SLC38A10, ENSA, METRNL, KRCC1, PCF11, ZDHHC20, VPS36, MOV10L1, PLAU, EHD1, TCF7L2, STIM1, BHLHE40, PLCG2, ARL4C, CD3D, EEF1B2, XRN2, MAP4K1, LENG8, LRCH3, IFIT3, CHCHD3, PAK1, RAMP2, ZBTB11, GJC2, CSRNP1, KLF5, MAN2B1, GSR, CUL5, TPR, IER3, ECE1, ANXA1, RBM4B, R3HCC1L, PSMA3, EPSTI1, PLAC8, ASRGL1, OS9, F2R, SPIDR, SORL1, PSMD8, MED13L, LRG1, WDR19, SLF2, CD300H, RAF1, ITGA9, COTL1, GOLGA4, FANCM, RSF1, AGO3, ANKRD52, ZNF106, DMXL1, CFD, ZC3H7A, IRF1, PLBD2, VPS13C, RASSF4, SELENOF, XRN1, DCAF11, LMBRD2, HNRNPA2B1, CST3, TRNT1, EIF4A1, SPOCK2, WLS, LGALS3, VEZF1, ARPC1B, IL27RA, ATP5F1D, EEF1A1, RPS27A, TMEM147, TPRG1L, PHC3, RAP1A, NLK, OAS1, GNB4, NCOR1, SLC43A3, EIF1, ETNK1, RAB2A, TUT7, GZMA, NIBAN1, TMC8, MT-ATP8, TNFAIP3, FBH1, FOSB, PIN1, PFKP, CCDC88C, SOX5, SPTLC2, KAT6A, ALDH1A1, AGAP2, CEP250, RPL37, CMBL, CKB, SDS, WDFY3, DNAJC7, TRIB2, CEP170, NDUFB7, NDUFB10, PRPF39, GNB2, GOLGA7, CHD6, RPS16, DNAJC8, KLF10, SRRM2, GRN, MYSM1, CNTRL, EIF3K, OLR1, TPP2, MORC2, S1PR5, GIGYF1, MYO1G, RSBN1, RBM6, JAML, MACF1, MMRN1, AXL, KLF4, PRF1, AQP9, ZFYVE26, VCAN, SAE1, TOPORS, SREBF2, MACROH2A1, BZW1, PBRM1, AIF1, RHOG, SCP2, HLA-DRB3, NEDD8, INO80D, EZR, FNDC3B, ARRB2, TMEFF1, CTDNEP1, FYN, ATOSA, ARHGAP45, TCN2, TTLL9, DDX17, ALYREF, RIDA, SH3BP2, NFKBIA, BCL2A1, PDLIM7, SOCS4, PLEKHA2, CTLA4, HMBOX1, SLC13A5, ZMAT2, FH, JAK1, CDC14A, GRK3, RPS11, TAPBP, LARP4, KMT2C, NBEAL1, RNF149, ANXA5, ACTB, MAFB, NIBAN3, REV3L, CEP295, PLEKHD1, CD52, ITGA4, CAPN10, FAM32A, RICTOR, SLC3A2, CLK2, DYNLRB1, DOCK9, LTN1, USP54, LONP2, SERF2, SSR2, ATP6V0C, CD74, EEF1D, ASH1L, PRR14, ADA, CHMP2A, SUSD3, MSRB1, ABR, ALG2, TAF10, HDAC1, CCT8, RAB11FIP2, OSM, QDPR, ITPR1, IER2, LMTK2, ETHE1, PLSCR1, HSP90B1, TLE5, RAB7B, ZNF24, CUBN, SRI, ERN1, OSTF1, KLHL11, NPTN, BRWD1, GLI1, RAP2B, NFE2, CIB1, TFAM, KMT2D, RALB, DRAM1, TNFSF13B, MGAT1, PACS1, SLC1A4, TNRC6A, MPST, EFR3B, FCN1, UQCRC1, PDCD4, ZC3H13, HELZ, MT-ND2, NIN, SF3B2, B4GALT1, CXCR4, C19orf38, ITM2B, EPM2AIP1, ADGRE5, SHANK3, SYVN1, RNPEPL1, FEM1B, MAP2K1, TLR9, IVNS1ABP, GMFG, JMJD1C, ZNF318, RAC1, BTG2, NAA15, HSP90AA1, HAUS6, RBM5, EZH1, RPL21, TNFSF9, LYN, CNP, NR4A3, PLXND1, RBM26, ZNF292, SBNO1, CDC37, EEF2K, ARHGEF2, RAB5C, PSMC2, KANSL2, SLC39A13, RRN3, TENT4B, SRSF5, PTPRC, DENND5A, UTRN, CD247, IRF2BP1, SEMA3C, ABHD15, N4BP2, BIRC3, FBXW7, CPSF2, ENO3, F13A1, NAPSA, TNRC6B, IFIH1, FGD2, LAG3, IMPG2, ARF6, BACH1, TPPP3, HPS5, HERPUD1, LUC7L3, RC3H1, IQSEC1, IBSP, IER5L, NXPE3, SNAPC4, ZNF207, TARBP1, SLC12A7, TRIM25, PPIB, MT-ATP6, UBB, LIMD2, RAB8A, IFI30, LMAN2, TBXAS1, PPM1B, MAST4, SZT2, RALBP1, FLII, LMO2, SMAD5, TUBB2A, CDKN2AIP, GAPVD1, SH3PXD2A, IFI44L, BCL2L15, EBI3, TLR4, SH3BGRL3, ATP5F1C, TOR4A, EXOC8, GALNT14, FOSL2, WDR26, ZAP70, ITGB2, PGAM1, BCL6, PSMA7, C5AR1, LDHA, XAF1, RSAD2, TUBA4A, TPMT, ADISSP, ZNF592, TUBA1A, SCAF11, ATAD2, IFITM3, DHX29, COX6B1, TARS2, SLC49A3, PGD, CNPPD1, UNC119, NIPBL, MEX3D, GET3, CD84, GET4, AVL9, KDM2A, SYK, HSPA5, SSRP1, TPM3, HYAL2, MYO9A, FMNL2, SPINT2, ZNFX1, PSTPIP2, PRP4K, CCNG1, PPP1CA, ARID5B, CLCN3, U2AF1, EIF4H, SH2B2, ZNF518B, NLRC5, NEK9, H2AJ, PRDX5, CD44, HYCC1, LCP1, AUP1, H2AZ2, ABCA6, ITSN2, MIB1, NUP153, SEC16A, TXNIP, SDCBP, BCLAF1, TWF2, OTULINL, ATP1A1, CELF1, ASAH1, NAAA, RABEP1, PSMC1, NAA16, CLEC4E, TNS3, GOLPH3, YIPF1, EP400, GYPC, FCRLA, IDH2, CYFIP1, DCAF1, OAZ1, RABAC1, CXCL10, SLC29A1, PSMA6, OTULIN, SAFB, MT-CO3, KLHL3, PTK6, PLB1, S100A10, TCTN1, FERMT3, LIPA, LGALS3BP, AFF3, RAP1B, ITGAL, SASH1, UBE2M, RPL26, CD3E, PTP4A2, MYL6B, RFC1, TNPO3, UBA7, NBEA, EIF3G, PLBD1, CSK, CAPN2, TSPO, SCPEP1, ARHGDIA, PDCD7, PROX1, MYCBP2, SSR1, YTHDC1, ALDH4A1, MTMR4, PCBP1, SMCHD1, BFSP2, MAPKAPK3, ERCC6, VAMP5, PIKFYVE, BHLHE41, PAN3, TLN1, ACAP2, SIGLEC1, STAT5B, PML, NR4A2, UPF1, BCL7C, PKM, ODF2, ZSCAN25, TET2, PARP9, BLTP3B, LNPEP, ZFYVE21, MAP1LC3A, CENPB, TNIK, VNN2, RPL22, RBCK1, PSME2, NDUFB6, SUB1, SPCS3, LIG4, PPP1R10, NPC2, ORC4, CAPN1, MX1, FGR, ARHGEF12, IL1RN, TMEM50A, MT-CYB, ITGB1, SMG1, MT-ND5, RPLP2, NUAK2, PDIA5, CEBPD, NOTCH4, P2RY13, ACOT8, TGS1, MARCKS, MX2, MT-CO1, AGPAT2, DDIT4, RASGRP3, DOP1B, UHRF2, KLHL24, RANBP2, LGALS1, IGSF8, KCNT1, PAX5, BPTF, PCM1, RPS5, TIGIT, CMTR1, TM6SF1, PPA1, GLB1, MPEG1, ZNF296, UBR4, DUSP6, GABPA, MGST1, UBR2, BAG6, TAP1, HSPB1, SYNE1, ETS2, SCARA5, EIF3E, PGM2L1, MBD2, ZBTB1, MAPK3, MGA, NOTCH3, SP1, SYT8, FUT7, PSMB9, CABP4, CAPNS1, CYTH1, SRGN, PREX1, JUN, MMS22L, P4HB, OLFM1, GM2A, TRIP11, STAG1, PSMB1, CALM3, DCBLD2, IFNGR2, PPP1R21, CHD1, CD14, KIF13A, CX3CR1, LRIF1, CANX, MS4A1, CD69, TAOK2, JUNB, WIPI1, AK2, KMT5B, DBNDD2, BASP1, PGK2, AHNAK, OPLAH, GEN1, PSMB10, C1QB, CALM2, HMOX1, ADCY7, NUDCD3, DDX31, PHIP, FRYL, CTSF, XKR9, TLR2, RNF139, RPL17-C18orf32, CTSS, SYNGAP1, ACTN1, CD81, LYST, PRCP, HEATR5B, APC, FBL, CXCR5, APAF1, ACTG1, MT-ND4, CCDC186, WDR36, HNRNPD, LGMN, LMNB1, SCAF8, TGFBI, VPS13D, RETREG1, LACTB, SENP7, SMU1, PARK7, TRPM2, ZBTB16, CAB39, CMPK2, PAXBP1, PRKCD, INO80, MTOR, CTSK, RPL8, CD96, CCDC18, RACK1, S100A11, UBE2G2, SMAD7, PRSS23, THBS1, RFX7, ABCC3, HLA-DRA, NFXL1, DDX39A, EIF2AK2, ROCK1, COA1, SLC25A3, HDAC2, CSF3R, PSAP, FGL2, AMFR, MATK, IGFALS, SSBP4, PLCD1, STX7, USF2, IFNGR1, AP2M1, HERC4, C16orf54, LCK, CA2, VASN, ADAP1, CNDP2, ST6GALNAC2, HIP1, EPB41L3, SSBP3, PYCARD, TET1, TMEM131, NID2, TKT, AMZ2, NDRG1, NADK, CORO1A, NDUFS6, FCGRT, PER3, DYSF, NDFIP1, THADA, TGFB1, FYB1, CCT3, SMG5, CELF2, EP300, CTNND1, CTSB, DAZAP2, PNN, ZBTB32, ATP8A1, EMC10, SAMSN1, ZNF652, BRCA2, M6PR, MOV10, AP1B1, HES4, ATAD2B, RBM12B, NDUFV1, CIITA, EIF3H, NEBL, RGS13, PRRC2C, EEA1, MCTP2, NT5C3A, KBTBD8, NUCB2, ARHGDIB, ANAPC7, ISG20, TMEM131L, PSMB2, CORO1C, RPL27, BTAF1, KLF3, ATR, DOCK1, HERC6, RAP1GAP, ZBTB7A, ELOVL5, PTPRE, SLC2A3, PDE4DIP, TNKS2, IRF8, PIGN, RPS3, CLIC1, CLEC6A, RPL28, ARFRP1, TBX21, PLEK, ACIN1, DYNC2H1, ARL5C, TRANK1, NOTCH2, LRRK2, SLC9A8, SLC4A7, CLEC3B, ADA2, MYH9, RGS10, EPB41L1, PPP5C, PAPSS1, CHSY1, YWHAH, ANKRD44, CLK4, MS4A7, ZBED6, CD5, PPT1, PIK3C2B, INTS14, RABGAP1L, CCL5, NSD1, PPP2CA, SETD1B, MDN1, CHD2, NCK2, ARPC5, MTR, RNPEP, MVP, HTRA1, NUP214, BTG1, DCLRE1C, TRIB1, HSP90AB1, HNRNPM, IL10RA, EMILIN2, ADORA3, SLC2A6, EIF4G3, USP37, YIF1B, IL6R, RASSF1, LCLAT1, IQGAP1, SUSD1, NKTR, VPS13A, EMC7, COMMD1, TMEM150B, RPS20, PLOD1, EML6, ILK, TNFSF10, PARP10, FOS, RHOB, S100A12, CXCL12, EGR1, ALG11, SLU7, RAB20, VASP, MANF, C12orf57, ATM, MRPL41, LRPAP1, USP47, ATAT1, LRP1, MBLAC2, RRBP1, TMEM268, TARS1, INSYN2B, PIEZO1, IFI44, JADE1, SLC20A1, PTGS1, KLRK1, UCP2, IFIT1, USPL1, LAMTOR4, GZMK, TNFRSF21, KLF6, MS4A8, MAPKAPK2, MEGF8, CD8A, DEAF1, ABCA2, DENND4A, SP110, MTSS1, MCM7, CHD7, PDGFRB, METTL18, PHTF1, GLS, PCNA, PLCL2, SQSTM1, SELL, VIM, ITPRIP, PTPRJ, TMBIM6, PRDM10, SGO2, TRPM7, ZNF644, ELANE, MMP25, UST, DENND4B, ABI3, FBXO42, ZNF628, RIGI, ZCCHC2, CSNK1G2, PDIA3, CD9, HBEGF, CEBPB, ARPC3, CTSC, PLEKHH2, TUBA1B, ATP5IF1, PPL, TNFRSF1B, EIF4E, PTPN4, ZC3H12D, SIPA1, MCUB
